Paper: PMC10036893
Gene lists read by software from the paper's tables and supplementary files (Rummagene). Names were converted to human gene symbols, whatever the organism studied; row order is not kept.

Column: mmc1.docx-1-Primer
Caption: Multimedia component 1
Genes (10): BGLAP, DAAM1, DVL2, GAPDH, LMNA, RHOA, ROCK2, SPP1, VEGFA, YAP1
